Paper: PMC6026661
Gene lists read by software from the paper's tables and supplementary files (Rummagene). Names were converted to human gene symbols, whatever the organism studied; row order is not kept.

Column: Data_Sheet_2.XLSX-Table_1-Unnamed_2
Caption: identified 234 human proteins, 290 mouse proteins and 17 P. vivax proteins (Data Sheet **S2**)  Mass spectrometry data of H. sapiens, Mus musculus and P. vivax proteins identified in ExEFs  Click here for additional data file
Genes (199): A1BG A2ML1 ACADVL ACO2 ACP3 ACTN4 AFM AGT AHNAK AHSG ALDH7A1 AMBP ANXA1 ANXA2 ANXA3 ANXA4 ANXA8 APOA5 APOC1 APOC2 APOC3 APOC4 APOD APOE APOF APOH APOL1 APOM ARG1 ATP1A1 ATP5F1A ATP5F1B ATRN AZGP1 B2M BCHE C1R C1S C4A C4B C4BPA C4BPB C5 C6 C8A CALM1 CALML3 CALML5 CASP14 CAT CFB CFH CFHR2 CFI CHMP4C CKMT1A CLTC CLU CPN2 CSTA CSTB CTSA CTSB CTSC CTSD CTSV CYB5A DCD DSC1 DSG1 DSP EEF2 ENO1 F10 F12 F13B F2 F5 FABP5 FETUB FLG FLG2 FN1 GAPDH GC GDPD3 GLUD1 GLUL GM2A GPI GPLD1 GSN GSTP1 H2AC11 H2BC12 HADHA HADHB HBA1 HBB HEXB HMGB1 HPR HPX HRG HRNR HSPA9 HSPB1 HSPD1 ITIH1 ITIH2 ITIH3 ITIH4 IVL JUP KLKB1 KNG1 KPRP LAMC1 LGALS7 LPA MASP1 MASP2 MDH2 MGAM MSN MYH14 MYH9 NCCRP1 NIBAN3 ORM1 ORM2 PGAM1 PGK1 PGLYRP2 PHB1 PIP PKP1 PLEC PM20D1 POF1B PON1 PRDX1 PRG4 PROS1 PRSS3 PSAPL1 PSMA2 PSMB3 RAB1A RAP1B RBP4 RPL22 RPL36A RPS27A S100A11 S100A14 S100A16 S100A7 S100A8 S100A9 SAA4 SBSN SELENOP SERPINA3 SERPINA4 SERPINA6 SERPINA7 SERPINB12 SERPINB3 SERPINB4 SERPINC1 SERPIND1 SERPINF1 SERPINF2 SERPING1 SFN SHBG SHROOM3 SLC6A4 SOD1 SPRR1B SPTLC2 SQOR STOM TGM1 TMED10 TPI1 TPM4 TUBA4A TXN TYMP UQCRC2 UQCRH VCP VDAC1 VDAC2 VTN VWF YWHAE

Column: Data_Sheet_2.XLSX-Table_2-Unnamed_2
Genes (151): A1BG ABCG2 ACY1 ADH1C AFM AGT AHSG AMBP AMY1A ANPEP APCS APOA5 APOC1 APOC2 APOC3 APOC4 APOE APOF APOH APOL1 APOM ARG1 ATRN AZGP1 B2M BCHE BFAR C1QTNF3 C1R C1S C1orf56 C4A C4B C4BPA C4BPB C5 C6 CALM1 CALML5 CASP14 CAT CDHR2 CFB CFH CFHR1 CFHR4 CFI CHMP4C CKMT2 CLTC CLU COL18A1 CPN2 CSRP1 CUX1 CYB5A CYP2A6 DCD DENND6B DPP4 DSC1 DSG1 DSP ECM1 F10 F11 F12 F13B F2 F5 FABP5 FCGBP FLG2 FN1 GAPDH GC GGCT GPLD1 GSDMA GSTM3 H1-2 HBA1 HBB HBD HPR HPX HRG HRNR ITIH1 ITIH2 ITIH3 ITIH4 KLKB1 KNG1 KPRP LAMC1 LCAT LGALS3BP LGALS7 LPA MASP1 MASP2 MBL2 MFSD2A MGAM MSN MYH1 NCCRP1 ORM2 PCYOX1 PGLYRP2 PIP PKM PON1 PRG4 PROS1 PRRC2A PRSS1 PRSS3 PSMA2 PSMB1 PSMB2 PSMB3 PSMB6 PZP RAP1B RBP4 RPS27A S100A14 S100A7 S100A8 S100A9 SAA4 SBSN SELENOP SERPINA3 SERPINC1 SERPIND1 SERPINF1 SERPINF2 SERPING1 SLC6A4 SPTLC2 TGM1 TGM3 TUBB4B VNN1 VTN VWF YWHAE ZG16B

Column: Data_Sheet_2.XLSX-Table_3-Unnamed_2
Genes (242): A1BG A2ML1 ABCG2 ACADVL ACO2 ACP3 ACTN4 ACY1 ADH1C AFM AGT AHNAK AHSG ALDH7A1 AMBP AMY1A ANPEP ANXA1 ANXA2 ANXA3 ANXA4 ANXA8 APCS APOA5 APOB APOC1 APOC2 APOC3 APOC4 APOD APOE APOF APOH APOL1 APOM ARG1 ATP1A1 ATP5F1A ATP5F1B ATRN AZGP1 B2M BCHE BFAR C1R C1S C1orf56 C4A C4B C4BPA C4BPB C5 C6 C8A CALM1 CALML3 CALML5 CASP14 CAT CDHR2 CFB CFH CFHR1 CFHR2 CFHR4 CFI CHMP4C CKMT1A CKMT2 CLTC CLU COL18A1 CPN2 CSRP1 CSTA CSTB CTSA CTSB CTSC CTSD CTSV CUX1 CYB5A CYP2A6 DCD DENND6B DPP4 DSC1 DSG1 DSP ECM1 EEF2 ENO1 F10 F11 F12 F13B F2 F5 FABP5 FCGBP FETUB FLG FLG2 FN1 GAPDH GC GDPD3 GGCT GLUD1 GLUL GM2A GPI GPLD1 GSDMA GSN GSTM3 GSTP1 H1-2 H2AC11 H2BC12 HADHA HADHB HBA1 HBB HBD HEXB HMGB1 HPR HPX HRG HRNR HSPA9 HSPB1 HSPD1 ITIH1 ITIH2 ITIH3 ITIH4 IVL JUP KLKB1 KNG1 KPRP LAMC1 LCAT LGALS3BP LGALS7 LPA MASP1 MASP2 MBL2 MDH2 MFSD2A MGAM MSN MYH1 MYH14 MYH9 NCCRP1 NIBAN3 ORM2 PCYOX1 PGAM1 PGK1 PGLYRP2 PHB1 PIP PKM PKP1 PLEC PM20D1 POF1B PON1 PRDX1 PRG4 PROS1 PRRC2A PRSS1 PRSS3 PSAPL1 PSMA2 PSMB1 PSMB2 PSMB3 PSMB6 PZP RAB1A RAP1B RBP4 RPL22 RPL36A RPS27A S100A11 S100A14 S100A16 S100A7 S100A8 S100A9 SAA4 SBSN SELENOP SERPINA3 SERPINA4 SERPINA6 SERPINA7 SERPINB12 SERPINB3 SERPINB4 SERPINC1 SERPIND1 SERPINF1 SERPINF2 SERPING1 SFN SHBG SHROOM3 SLC6A4 SOD1 SPRR1B SPTLC2 SQOR STOM TGM1 TGM3 TMED10 TPI1 TPM4 TUBA4A TUBB4B TXN TYMP UQCRC2 UQCRH VCP VDAC1 VDAC2 VNN1 VTN VWF YWHAE ZG16B

Column: Data_Sheet_2.XLSX-Table_4-Unnamed_2; Data_Sheet_5.XLSX-Table_6-Unnamed_2
Genes (230): A1BG A2ML1 ACADVL ACO2 ACP3 ACTN4 ACY1 ADH1C AFM AGT AHNAK AHSG ALDH7A1 AMBP AMY1A ANXA1 ANXA2 ANXA3 ANXA4 ANXA8 APOA5 APOB APOC1 APOC2 APOC3 APOC4 APOD APOE APOF APOH APOL1 APOM ARG1 ATP1A1 ATP5F1A ATP5F1B ATRN AZGP1 B2M BCHE BFAR C1R C1S C1orf56 C4A C4B C4BPA C4BPB C5 C6 C8A CALM1 CALML3 CALML5 CASP14 CAT CDHR2 CFB CFH CFHR1 CFHR2 CFI CHMP4C CKMT1A CKMT2 CLTC CLU COL18A1 CPN2 CSRP1 CSTA CSTB CTSA CTSB CTSC CTSD CTSV CUX1 CYB5A DCD DENND6B DSC1 DSG1 DSP ECM1 EEF2 ENO1 F10 F11 F12 F13B F2 F5 FABP5 FCGBP FETUB FLG FLG2 FN1 GAPDH GC GDPD3 GGCT GLUD1 GLUL GM2A GPI GPLD1 GSDMA GSN GSTM3 GSTP1 H2AC11 H2BC12 HADHA HADHB HBA1 HBB HEXB HMGB1 HPR HPX HRG HRNR HSPA9 HSPB1 HSPD1 ITIH1 ITIH2 ITIH3 ITIH4 IVL JUP KLKB1 KNG1 KPRP LAMC1 LCAT LGALS7 LPA MASP1 MASP2 MBL2 MDH2 MGAM MSN MYH1 MYH14 MYH9 NCCRP1 NIBAN3 ORM2 PCYOX1 PGAM1 PGK1 PGLYRP2 PHB1 PIP PKM PKP1 PLEC PM20D1 POF1B PON1 PRDX1 PRG4 PROS1 PRRC2A PRSS3 PSAPL1 PSMA2 PSMB1 PSMB3 PSMB6 PZP RAB1A RAP1B RBP4 RPL22 RPL36A RPS27A S100A11 S100A14 S100A16 S100A7 S100A8 S100A9 SAA4 SBSN SELENOP SERPINA3 SERPINA4 SERPINA6 SERPINA7 SERPINB12 SERPINB3 SERPINB4 SERPINC1 SERPIND1 SERPINF1 SERPINF2 SERPING1 SFN SHBG SHROOM3 SLC6A4 SOD1 SPRR1B SPTLC2 SQOR STOM TGM1 TGM3 TMED10 TPI1 TPM4 TUBA4A TUBB4B TXN TYMP UQCRC2 UQCRH VCP VDAC1 VDAC2 VNN1 VTN VWF YWHAE ZG16B

Column: Data_Sheet_5.XLSX-Table_1-Unnamed_2
Caption: was found on individual comparisons of each report with our data set (Data Sheet **S5**)  Global comparison of H. sapiens proteins identified in the ExEFs of P. vivax infected FRG huHep mice with the core proteins identified in the previously published proteomes of hepatocytes-derived exosomes  Click here for additional data file
Genes (186): A2M AGRN ALDH1A1 ALDOA ANXA2 ANXA5 APOA1 APOB APOC3 APOE ATIC ATP1A1 ATP1B1 ATP2B1 ATP6V1A AZGP1 BSG CALML5 CASP14 CCT3 CCT4 CCT8 CFL1 CKB CLIC1 CLTA CLTC COL14A1 COL18A1 COL5A2 CSTA CTNNA1 CTNNB1 CTNND1 DCD DIP2B DPP4 DSG1 DSP DYNC1H1 EEF1A1 EEF1A2 EEF2 ENO1 EZR FABP5 FASN FLNA FN1 GAPDH GNAS GNB1 GNB2 GNB3 GOLGA7 GPC3 H1-0 H1-2 H1-3 H1-5 H2AC11 H2AC12 H2AC14 H2AC25 H2AC4 H2AC6 H2AC7 H2AJ H2BC12 H2BC12L H2BC13 H2BC14 H2BC15 H2BC18 H2BC5 H2BC9 H3-3A H3-4 H3-5 H3C1 H3C15 H4C1 HBB HNRNPK HNRNPU HSP90AA1 HSP90AB1 HSP90B1 HSPA1A HSPA5 HSPA6 HSPA8 HSPD1 HSPG2 ICAM1 IDH1 IMPDH2 ITGB1 JUP KRT18 LAMP1 LDHA LSR LTF LYZ MARCKS MARCKSL1 NHERF1 NPM1 NT5E NUDC PDCD6IP PFN1 PHGDH PKM PRDX1 PROM1 PSMC2 PTGFRN PVR RAB10 RAB11A RAB11B RAB5C RAB7A RAP1A RAP1B RPL13 RPL18 RPL3 RPL30 RPL4 RPL6 RPL8 RPLP0 RPN1 RPS12 RPS18 RPS19 RPS2 RPS25 RPS27A RPS3 RPS4X RPS4Y2 RPSA RRAS RRAS2 RUVBL1 RUVBL2 S100A9 SBSN SCAMP3 SDC1 SDC4 SLC1A5 SLC35B2 SLC39A14 SLC3A2 SLC7A5 STOM TALDO1 TCP1 TFRC TM9SF3 TM9SF4 TOP1 TPI1 TUBB TUBB2A TUBB2B TUBB4A TUBB4B UBA52 UBB UBC UGDH VAMP2 VAMP3 VCP XRCC5 YWHAB YWHAE YWHAG YWHAQ YWHAZ

Column: Data_Sheet_5.XLSX-Table_1-Unnamed_3
Genes (48): ALDOA ANXA2 ANXA5 APOE ATP1A1 BSG CCT3 CCT4 CFL1 CLTC DYNC1H1 EEF1A1 EEF2 ENO1 EZR FASN FN1 GAPDH GNAS HSP90AA1 HSP90AB1 HSPA1A HSPA5 HSPA8 ICAM1 ITGB1 LAMP1 LDHA PDCD6IP PRDX1 RAB7A RAP1B RPL6 RPN1 RPS3 RPS4X RPSA SDC4 SLC3A2 TCP1 TUBB2A TUBB4B UGDH VCP YWHAB YWHAE YWHAG YWHAZ

Column: Data_Sheet_5.XLSX-Table_2-Unnamed_1
Genes (30): ALDH7A1 ANXA2 ANXA4 APOA5 APOE ARG1 ATP1A1 ATP5F1A ATP5F1B C4A CALM1 CAT CLTC CLU CYB5A EEF2 ENO1 F2 FN1 GAPDH MSN MYH9 PGK1 PON1 PRDX1 RAP1B TMED10 TUBB4B VCP YWHAE

Column: Data_Sheet_5.XLSX-Table_2-Unnamed_2
Genes (206): ABAT ABCB11 ACAA2 ACACA ACADL ACLY ACO1 ACOX2 ACSL1 ACSL5 ACSL6 ACTB ACTN1 ACTR2 ADH1A ADK AHCY AKR1D1 AKR7A2 AKR7A3 ALB ALDH1B1 ALDH1L1 ALDH2 ALDH3A2 ALDH6A1 ALDH9A1 ALDOA ALDOB ANPEP ANXA5 ANXA6 AOX1 ARF1 ARF3 ASGR1 ASL ASPG ASS1 BHMT BHMT2 BSG CALM2 CALM3 CALR CAND1 CANX CBS CCT2 CCT3 CCT4 CCT5 CD63 CD81 CD82 CEACAM1 CFL1 CLTA COMT COPB1 COPB2 COX4I1 CPS1 CSAD CTH CYP4A11 DPP4 DYNC1H1 EEF1A1 EEF1A2 EHHADH EPHX1 ETFA EZR FASN FBP1 FGB FMO3 FMO5 FTCD FTH1 FTL GCKR GK GNA12 GNAI2 GNAO1 GNAS GNB2 GNB4 GNE GSTM1 H2AC1 H2BC1 H2BC13 H4C14 H4C2 HMGCS2 HRAS HSD11B1 HSD17B11 HSD17B12 HSD17B13 HSP90AA1 HSP90AB1 HSPA1A HSPA1B HSPA1L HSPA5 HSPA8 ICAM1 IRS1 ITGB1 KPNB1 LAMP1 LDHA LMAN1 LRRC46 M6PR MDH1 MEP1A MFGE8 MGST1 MTHFD1 MVP MYH11 NRAS NUCB2 P4HB PAH PC PCK1 PDCD6IP PDIA3 PDIA4 PDIA6 PDZD2 PGRMC1 PHB2 PIGR PKLR PON3 POR PSMC3 RAB11A RAB12 RAB13 RAB14 RAB1B RAB2A RAB35 RAB3A RAB3D RAB43 RAB7A RACK1 REEP6 RENBP RETSAT RGN RHOA RPL11 RPL6 RPL7 RPLP2 RPN1 RPS3 RPS4X RPS6 RPSA SARDH SDC4 SDHA SLC10A1 SLC16A1 SLC2A1 SLC2A2 SLC3A2 SLCO1A2 SND1 SSR3 SULT1A1 TARS1 TCP1 TMED2 TMT1B TRAP1 TSC2 TSG101 TST TUBA1B TUBA1C TUBB TUBB2A TUBB3 UBB UGDH UGT1A6 UGT1A8 UGT2B17 VARS1 XYLB YIPF5 YWHAB YWHAG YWHAZ

Column: Data_Sheet_5.XLSX-Table_3-Unnamed_1
Genes (89): ACTN4 AFM AGT AHNAK AHSG ANXA1 ANXA2 ANXA3 ANXA4 APOA1 APOA2 APOB APOE APOM ATP1A1 ATP5F1A ATP5F1B ATRN C4A C4B C5 CALM1 CAT CLTC CLU COL18A1 CTSA CTSB CTSD CYB5A EEF2 ENO1 F10 F2 F5 FN1 GAPDH GLUD1 GPI GSN H2BC12 HADHA HADHB HBA1 HEXB HMGB1 HSPA9 HSPD1 ITIH1 ITIH2 ITIH3 ITIH4 JUP LAMC1 MDH2 MSN MYH9 PCYOX1 PGAM1 PGK1 PHB1 PKM PRDX1 PROS1 PSMB1 PSMB3 PSMB6 PZP RAB1A RAP1B RBP4 SERPINA3 SERPINA7 SERPINC1 SERPINF1 SFN SOD1 SPTLC2 STOM TMED10 TPI1 TUBA4A TUBB4B UQCRC2 VCP VDAC1 VDAC2 VTN YWHAE

Column: Data_Sheet_5.XLSX-Table_3-Unnamed_2
Genes (1312): A2M ABCA1 ABCB1 ABCB6 ABCC1 ABCC2 ABCC3 ABCC4 ABCC6 ABCD3 ABCE1 ABCF1 ABHD12 ACAA1 ACACA ACAT2 ACLY ACO1 ACOX1 ACP1 ACP2 ACSL1 ACSL3 ACSL4 ACSL5 ACSS2 ACTB ACTC1 ACTN1 ACTR2 ACTR3 ADAM10 ADAM17 ADAM9 ADCY9 ADGRG1 ADGRG6 ADGRL2 ADH5 ADIPOR1 ADK AFP AGMAT AGPAT3 AGR2 AGRN AHCY AHCYL1 AIFM1 AIMP1 AIMP2 AKR1A1 AKR1B10 AKR1C1 AKR1C2 ALB ALCAM ALDH16A1 ALDH1A1 ALDH1B1 ALDH1L1 ALDH2 ALDH3A2 ALDH9A1 ALDOA ALDOB ALDOC ALG1 ALG5 ALG9 ANO6 ANP32B ANP32E ANPEP ANXA11 ANXA5 ANXA6 ANXA7 AP1B1 AP1G1 AP1M1 AP2B1 APLP2 APMAP APP APRT ARF3 ARF4 ARF6 ARHGAP1 ARL6IP1 ARL8A ARPC1B ARPC2 ARPC3 ARPC4 ARRDC1 ARSL ASAH1 ASGR1 ASGR2 ASNS ASPH ASS1 ATG9A ATIC ATL2 ATP11A ATP13A1 ATP1A3 ATP1B1 ATP1B3 ATP2A2 ATP2B1 ATP2B4 ATP2C1 ATP5ME ATP5MF ATP5PB ATP5PD ATP5PO ATP6AP1 ATP6AP2 ATP6V0A1 ATP6V0A2 ATP6V0C ATP6V0D1 ATP6V1A ATP6V1B2 ATP6V1E1 ATP7B ATP9A ATXN10 AURKA B3GALT6 B3GAT3 B4GALT1 B4GALT5 B4GALT7 BAG3 BAIAP2 BANF1 BCAM BCAP31 BCCIP BET1L BHMT BLVRB BMPR1A BPNT2 BRI3BP BROX BSG BZW1 C1GALT1 C1QBP C2orf72 C3 C9 CAD CADM1 CADM4 CALR CALU CAND1 CANT1 CANX CAP1 CAPN1 CAPN5 CAPNS1 CAPZA1 CAPZB CCDC47 CCDC50 CCN2 CCT2 CCT3 CCT4 CCT5 CCT6A CCT7 CCT8 CD276 CD320 CD63 CD9 CDC42 CDC50A CDH1 CDIPT CDK1 CEACAM1 CEMIP CEMIP2 CERS2 CES1 CES2 CFL1 CFL2 CHIC2 CHMP1B CHMP2A CHMP4B CHST13 CISD1 CISD2 CKAP4 CLCC1 CLCN7 CLDN1 CLDN6 CLIC1 CLN3 CLPTM1 CMIP CMPK1 CMTM6 CNIH4 CNNM3 CNNM4 CNP CNPY2 COCH COL1A1 COL6A1 COL6A2 COL6A3 COLGALT1 COPA COPB1 COPB2 COPG1 COPS2 COX4I1 COX5B CP CPD CPN1 CPNE1 CPNE2 CPNE3 CPPED1 CPS1 CPVL CRK CRKL CRTAP CRYZ CSE1L CSNK1G1 CSNK1G2 CSNK1G3 CSNK2A1 CSNK2A2 CST3 CTNNA1 CTNNB1 CTNND1 CTSH CXADR CYB561D2 CYB5B CYB5R3 CYBA CYFIP2 CYP20A1 CYP2S1 CYP2W1 CYP51A1 DAAM1 DAD1 DAG1 DAGLB DARS1 DCBLD2 DCXR DDB1 DDOST DDRGK1 DDX17 DDX21 DDX39A DDX3X DDX5 DERA DGAT1 DHCR24 DHCR7 DHRS2 DHRS7 DHX15 DHX9 DIP2B DIPK1A DKC1 DLAT DLD DLST DNAJA1 DNAJA2 DNAJB1 DNAJB11 DNAJC10 DNAJC13 DNAJC3 DNAJC5 DNAJC7 DNM2 DPEP1 DPM1 DPYSL2 DSG2 DYNC1H1 EBP ECE1 ECH1 EEF1A1 EEF1B2 EEF1D EEF1G EFNB1 EFR3A EFTUD2 EHD1 EHD3 EHD4 EIF3A EIF3B EIF3C EIF3E EIF3F EIF3L EIF4A1 EIF4A3 EIF4G2 EIF5A EIF5B EIF6 EMC1 EMC2 EMC7 EMILIN1 EML2 EML4 ENDOD1 ENO2 ENPP1 ENPP3 ENTPD6 EPB41L2 EPB41L5 EPCAM EPHA2 EPHB4 EPHX1 EPRS1 ERAP1 ERBB2 ERBB3 ERBIN ERGIC1 ERGIC2 ERGIC3 ERLEC1 ERLIN1 ERLIN2 ERMP1 ERO1A ERP29 ERP44 ESAM ESD ESYT1 EXT1 EXT2 EZR F11R F13A1 FABP1 FAM171A1 FAM234B FAM3C FARP1 FARSB FAS FASN FAT1 FBLN1 FDFT1 FERMT3 FGA FGB FGFR1 FGFR3 FGFR4 FGG FH FITM2 FKBP10 FKBP1A FKBP9 FLII FLNA FLNB FLOT1 FLOT2 FLVCR1 FRAS1 FSCN1 FTH1 FTL FUCA1 FUCA2 FURIN FZD5 G6PD GAA GABARAPL2 GALK1 GALM GALNT1 GALNT2 GANAB GART GCN1 GDE1 GDF15 GDI2 GEMIN4 GFPT1 GGCX GGH GGT1 GINM1 GIPC1 GJB1 GK3 GLA GLB1 GLG1 GLRX3 GLT8D1 GNA11 GNA13 GNAI2 GNAI3 GNAQ GNAS GNB1 GNL1 GOLGA7 GOLIM4 GOLM2 GOLT1B GORASP2 GOT1 GOT2 GPC3 GPRC5C GRB2 GSR GSTA1 GSTA5 GSTO1 H1-0 H1-2 H1-5 H2AC12 H2AC21 H2AC4 H2AZ1 H2BC11 H3C15 H4C1 HACD3 HACL2 HBD HBE1 HCK HEG1 HEPACAM HGD HGFAC HLA-A HLA-C HLA-G HM13 HMGB2 HMGCS1 HNRNPC HNRNPCL2 HNRNPH1 HNRNPK HNRNPM HNRNPU HPD HRAS HS2ST1 HSD17B11 HSD17B12 HSD17B2 HSD17B4 HSP90AA1 HSP90AB1 HSP90B1 HSPA13 HSPA1A HSPA4 HSPA5 HSPA8 HSPE1 HSPG2 HYOU1 IARS1 ICAM1 IDH1 IFITM1 IFNGR1 IGF1R IGF2BP1 IGF2BP3 IGF2R IGFBP1 IGSF1 IGSF8 IKBIP IL13RA1 IL17RB IL1RAP IL4R IL6ST ILF2 ILK IMPDH2 IPO4 IPO5 IPO7 IQGAP1 IQGAP2 IST1 ITCH ITFG1 ITGA1 ITGA2 ITGA2B ITGA6 ITGAV ITGB1 ITGB2 ITGB3 ITGB4 ITGB5 ITM2B ITM2C ITPR2 ITPR3 JAG1 JAK1 KDELR1 KDELR2 KIAA0319L KIAA2013 KIDINS220 KIF23 KIF5A KIF5B KLB KPNA2 KPNB1 KRT1 KRT10 KRT14 KRT16 KRT17 KRT18 KRT2 KRT5 KRT6A KRT72 KRT8 KRT9 LAMA5 LAMB1 LAMP1 LAMP2 LAMTOR1 LAP3 LAPTM4A LAPTM4B LARS1 LASP1 LBR LCLAT1 LDHA LDHB LDLR LGALS3BP LGALS8 LGR4 LGR5 LIPA LMAN1 LMAN2 LMAN2L LNPEP LOXL4 LPCAT1 LPCAT2 LPCAT3 LPGAT1 LRP1 LRP10 LRPAP1 LRPPRC LRRC1 LRRC57 LRRC59 LRRC8A LRRC8D LRRC8E LSR LSS LTF LUM LVRN LYN LYZ M6PR MACROH2A1 MACROH2A2 MAGT1 MAN1A1 MAN1B1 MAN2A1 MAN2B1 MANF MAOB MAP4K4 MAPK1 MARCKS MARCKSL1 MAT2A MERTK MESD MET MFAP3 MFGE8 MGAT1 MGAT2 MGAT5 MGRN1 MGST1 MGST3 MIA2 MICB MITD1 MLEC MMP15 MOB1B MOGS MPDU1 MPST MPZL1 MREG MRTO4 MSMO1 MT-CO2 MTCH2 MTDH MTHFD1 MTTP MVB12B MVP MXRA8 MYADM MYBBP1A MYDGF MYL6 MYO1B MYO1C MYORG MYRF NACA NANS NAP1L1 NAP1L4 NAPA NARS1 NCEH1 NCKAP1 NCLN NCSTN NDFIP1 NDFIP2 NDRG1 NDRG2 NDRG3 NDUFA13 NECTIN2 NEDD4 NEDD4L NEU1 NHERF1 NHERF2 NID1 NINJ1 NKD1 NME1 NME2 NOMO3 NOP2 NOP56 NOP58 NOTCH2 NPC1 NPC1L1 NPEPPS NPM1 NPTN NQO1 NRAS NRDC NRSN2 NSDHL NSF NT5E NUCB1 NUCB2 NUCKS1 NUCLEOLIN NUDC NUP210 OCLN OGN ORAI1 ORM1 OS9 OSMR OSTF1 P3H1 P3H3 P4HA1 P4HB PABPC1 PACSIN2 PACSIN3 PAH PAICS PALS1 PANX1 PARP1 PARP4 PARVB PC PCBP1 PCBP2 PCK2 PCMT1 PCNA PCSK9 PDAP1 PDCD6 PDCD6IP PDIA3 PDIA4 PDIA5 PDIA6 PDLIM1 PEBP1 PEF1 PEG10 PELP1 PEPD PFN1 PGD PGM1 PGRMC1 PGRMC2 PHB2 PHGDH PI4K2A PI4K2B PIGG PIGK PIGO PIGS PIGT PIK3R4 PIP4K2A PIP4P1 PKP3 PLBD2 PLCH1 PLCXD1 PLD1 PLD3 PLEK PLIN3 PLOD1 PLOD2 PLOD3 PLPP1 PLPP3 PLXNA1 PLXNA2 PLXNB2 PLXND1 PNP POFUT1 POGLUT3 PON2 PON3 POR POSTN PPIA PPIB PPP1CA PPP2CB PPP2R1A PPT1 PRCP PRDX2 PRDX3 PRDX4 PRDX6 PREB PRKAR2A PRKCB PRKCSH PRKDC PRMT1 PRMT5 PRPF40A PRPF6 PRPF8 PRXL2A PSAP PSAT1 PSEN1 PSMA1 PSMA3 PSMA4 PSMA5 PSMA6 PSMA7 PSMB2 PSMB4 PSMB5 PSMC1 PSMC2 PSMC3 PSMC4 PSMC5 PSMC6 PSMD1 PSMD11 PSMD12 PSMD13 PSMD14 PSMD2 PSMD3 PSMD6 PSMD7 PSME1 PSME2 PTDSS2 PTGFRN PTK7 PTP4A1 PTPN23 PTPRA PTPRC PTPRF PTPRJ PTPRK PTPRU PTRH2 PTTG1IP PVR PYCR1 PYGB PYGL QPCTL QSOX1 QSOX2 RAB10 RAB11B RAB12 RAB13 RAB14 RAB1B RAB22A RAB2A RAB2B RAB35 RAB3D RAB4A RAB5A RAB5B RAB5C RAB6A RAB7A RAB8A RAB9A RABAC1 RAC1 RACK1 RALA RALB RALY RAN RANBP1 RANGAP1 RAP2B RAP2C RARS1 RASA3 RBM25 RBM39 RCN1 RCN2 RDH11 RDX REEP6 RELL1 RELN RELT RER1 RETSAT RGN RHBDF2 RHOB RHOG RHOT2 RMND1 RNF149 RNF19B ROBO1 ROCK2 RPL10 RPL10A RPL11 RPL12 RPL13 RPL14 RPL15 RPL17 RPL18 RPL18A RPL27 RPL3 RPL35A RPL4 RPL5 RPL6 RPL7 RPL7A RPL8 RPLP0 RPLP2 RPN1 RPN2 RPS10 RPS11 RPS12 RPS15A RPS16 RPS18 RPS2 RPS20 RPS25 RPS26 RPS3 RPS3A RPS4X RPS6 RPS6KA3 RPS8 RPS9 RPSA RRAS2 RRM1 RRP9 RSL1D1 RSU1 RTN4 RUVBL1 RUVBL2 SACM1L SCAMP1 SCAMP2 SCAMP3 SCARB1 SCARB2 SCFD1 SCRIB SDC1 SDC2 SDC4 SDCBP SDF2L1 SDF4 SEC11A SEC23A SEC31A SEC61A1 SEC63 SEL1L SEMA3B SEMA4C SEMA6A SERINC1 SERINC3 SERPINA1 SERPINA5 SERPINE1 SERPINE2 SERPINH1 SET SEZ6L2 SF3B1 SFPQ SFXN1 SGCE SGSH SHC1 SHMT1 SHMT2 SIGMAR1 SLC12A2 SLC12A4 SLC12A7 SLC12A9 SLC15A4 SLC16A1 SLC16A3 SLC16A6 SLC17A5 SLC19A1 SLC19A2 SLC1A4 SLC1A5 SLC20A1 SLC20A2 SLC22A11 SLC22A3 SLC23A2 SLC25A1 SLC25A10 SLC25A11 SLC25A13 SLC25A3 SLC25A4 SLC25A5 SLC25A6 SLC29A1 SLC2A1 SLC2A10 SLC2A3 SLC2A6 SLC2A8 SLC2A9 SLC30A1 SLC31A1 SLC33A1 SLC35B2 SLC35F2 SLC38A1 SLC38A10 SLC38A12 SLC38A2 SLC38A3 SLC39A1 SLC39A10 SLC39A14 SLC39A4 SLC3A2 SLC43A1 SLC44A1 SLC44A2 SLC47A1 SLC4A1 SLC4A2 SLC4A7 SLC5A6 SLC6A11 SLC6A6 SLC6A8 SLC7A1 SLC7A11 SLC7A2 SLC7A5 SLCO4C1 SMOC1 SNAP23 SND1 SNRNP200 SNTB1 SNX17 SNX27 SNX3 SOD2 SORL1 SORT1 SPCS1 SPCS2 SPCS3 SPNS1 SPP1 SPPL2B SPRY4 SPTBN1 SPTLC1 SQLE SQSTM1 SRC SRPRB SRSF1 SSBP1 SSR1 SSR3 SSR4 SSRP1 ST13 ST6GAL1 STAM STAM2 STEAP1B STEAP2 STEAP3 STIP1 STK26 STOML2 STT3A STT3B STUB1 STX12 STX2 STX4 STX6 STX7 STXBP2 STXBP3 SUB1 SULT1A1 SULT1A3 SUMF2 SUPT16H SURF4 SVIP SYNGR2 TAGLN2 TALDO1 TARDBP TARS1 TCIRG1 TCP1 TECR TEP1 TEX10 TF TFG TFPI TFRC TGFBI TGFBR2 TGFBR3 TGOLN2 THBS1 THBS4 THEM6 THOC2 TJP2 TKFC TKT TLN1 TM7SF2 TM9SF1 TM9SF2 TM9SF3 TM9SF4 TMBIM1 TMCO1 TMED1 TMED2 TMED4 TMED5 TMED7 TMED9 TMEM106B TMEM165 TMEM181 TMEM205 TMEM214 TMEM245 TMEM248 TMEM33 TMEM37 TMEM43 TMEM45B TMEM51 TMEM59 TMEM59L TMEM87A TMEM9 TMX1 TMX2 TMX3 TNFRSF10A TNFRSF10B TNFRSF10D TNFRSF19 TNFRSF1A TNFRSF21 TOLLIP TOM1 TOM1L1 TOMM40 TOP1 TOR1B TPD52L2 TPM1 TPP2 TRAM1 TRIM13 TRPV2 TSG101 TSKU TSPAN14 TSPAN15 TSPAN3 TSPAN6 TSPAN9 TTLL12 TTYH3 TUBA1C TUBB TUBB1 TUBB2A TUBB3 TUBB4A TUBB6 TUFM TXNDC12 TXNDC5 TXNIP UBA1 UBC UBE2N UGCG UGDH UGGT1 UGP2 UGT2A3 UGT2B7 UQCR10 UQCRB UQCRC1 UQCRFS1 USO1 USP14 USP8 UXS1 VAMP3 VAMP5 VAMP8 VANGL1 VAPA VARS1 VASN VASP VAT1 VCAN VCL VDAC3 VIL1 VMP1 VPS29 VPS35 VPS37B VPS4B VSNL1 VTA1 VWA1 WARS1 WBP2 WDR1 WDR77 WFS1 WWP1 WWP2 XPNPEP1 XPO1 XRCC5 XRCC6 YBX1 YES1 YIPF6 YKT6 YWHAB YWHAG YWHAH YWHAQ YWHAZ ZC3HAV1 ZDHHC20 ZDHHC5 ZDHHC9 ZFYVE16 ZMPSTE24 ZNRF3

Column: Data_Sheet_5.XLSX-Table_4-Unnamed_1
Genes (36): ANXA2 APOA1 APOB APOC3 APOE ATP1A1 AZGP1 CALML5 CASP14 CLTC COL18A1 CSTA DCD DSG1 DSP EEF2 ENO1 FABP5 FN1 GAPDH H2AC11 H2BC12 HBB HSPD1 JUP PKM PRDX1 RAP1B RPS27A S100A9 SBSN STOM TPI1 TUBB4B VCP YWHAE

Column: Data_Sheet_5.XLSX-Table_4-Unnamed_2
Genes (150): A2M AGRN ALDH1A1 ALDOA ANXA5 ATIC ATP1B1 ATP2B1 ATP6V1A BSG CCT3 CCT4 CCT8 CFL1 CKB CLIC1 CLTA COL14A1 COL5A2 CTNNA1 CTNNB1 CTNND1 DIP2B DPP4 DYNC1H1 EEF1A1 EEF1A2 EZR FASN FLNA GNAS GNB1 GNB2 GNB3 GOLGA7 GPC3 H1-0 H1-2 H1-3 H1-5 H2AC12 H2AC14 H2AC25 H2AC4 H2AC6 H2AC7 H2AJ H2BC12L H2BC13 H2BC14 H2BC15 H2BC18 H2BC5 H2BC9 H3-3A H3-4 H3-5 H3C1 H3C15 H4C1 HNRNPK HNRNPU HSP90AA1 HSP90AB1 HSP90B1 HSPA1A HSPA5 HSPA6 HSPA8 HSPG2 ICAM1 IDH1 IMPDH2 ITGB1 KRT18 LAMP1 LDHA LSR LTF LYZ MARCKS MARCKSL1 NHERF1 NPM1 NT5E NUDC PDCD6IP PFN1 PHGDH PROM1 PSMC2 PTGFRN PVR RAB10 RAB11A RAB11B RAB5C RAB7A RAP1A RPL13 RPL18 RPL3 RPL30 RPL4 RPL6 RPL8 RPLP0 RPN1 RPS12 RPS18 RPS19 RPS2 RPS25 RPS3 RPS4X RPS4Y2 RPSA RRAS RRAS2 RUVBL1 RUVBL2 SCAMP3 SDC1 SDC4 SLC1A5 SLC35B2 SLC39A14 SLC3A2 SLC7A5 TALDO1 TCP1 TFRC TM9SF3 TM9SF4 TOP1 TUBB TUBB2A TUBB2B TUBB4A UBA52 UBB UBC UGDH VAMP2 VAMP3 XRCC5 YWHAB YWHAG YWHAQ YWHAZ

Column: Data_Sheet_5.XLSX-Table_5-Unnamed_1
Genes (13): ANXA2 APOE ATP1A1 CLTC EEF2 ENO1 FN1 GAPDH PRDX1 RAP1B TUBB4B VCP YWHAE

Column: Data_Sheet_5.XLSX-Table_5-Unnamed_2
Genes (35): ALDOA ANXA5 BSG CCT3 CCT4 CFL1 DYNC1H1 EEF1A1 EZR FASN GNAS HSP90AA1 HSP90AB1 HSPA1A HSPA5 HSPA8 ICAM1 ITGB1 LAMP1 LDHA PDCD6IP RAB7A RPL6 RPN1 RPS3 RPS4X RPSA SDC4 SLC3A2 TCP1 TUBB2A UGDH YWHAB YWHAG YWHAZ
